Source: Rummagene, which extracts columns of genes from supplementary tables. Genes are given as human symbols even where the study used another organism, and not in the table's order.

Genes (1466): A2M AAK1 ABAT ABCA2 ABCA8 ABLIM1 ACAA1 ACACB ACADM ACADVL ACAT1 ACP3 ACSL1 ACSM2A ACTA1 ACTA2 ACTB ACTC1 ACTG1 ACTG2 ACTN1 ACTN2 ACTN3 ACTR3 ADAMDEC1 ADAMTS1 ADD3 ADH1A ADH1B ADH1C ADH6 ADIPOQ ADIRF ADSL AGL AGMAT AGR2 AGT AGXT AHCYL1 AHNAK AHSG AK1 AKAP11 AKAP4 AKR1B1 AKR1C1 AKR1D1 ALB ALDH1A1 ALDH2 ALDH3A1 ALDH6A1 ALDH8A1 ALDOA ALDOB ALDOC ALMS1 AMBP AMD1 AMPD1 AMZ2 ANG ANK1 ANK2 ANK3 ANKRD2 ANKRD7 ANO3 ANP32B ANPEP ANXA1 ANXA2 ANXA5 ANXA8L1 AOC3 APCS APH1B APLP1 APLP2 APMAP APOA1 APOA2 APOB APOBEC2 APOC1 APOC2 APOC3 APOC4 APOD APOE APOH APP AQP1 AQP3 AQP4 ARF4 ARG1 ARG2 ARHGDIB ARL6IP1 ARL6IP5 ARPC2 ARPP19 ARPP21 ASAH1 ASPH ASS1 ATF3 ATF4 ATF5 ATP1A1 ATP1A2 ATP1B1 ATP1B3 ATP2A1 ATP2A2 ATP2B1 ATP2B2 ATP4A ATP4B ATP5F1A ATP5F1B ATP5F1C ATP5F1E ATP5MC2 ATP5MC3 ATP5ME ATP5MG ATP5PB ATP5PD ATP5PF ATP6AP2 ATP6V0C ATP6V0E1 ATP6V0E2 ATP6V1G2 ATP8A1 ATP8B1 AURKAIP1 AZGP1 AZU1 B2M BAALC BAIAP3 BASP1 BBOX1 BBS5 BCAS1 BCL6 BEX1 BEX3 BGN BHMT BHMT2 BIN1 BLCAP BNIP3 BPI BPIFA1 BRD2 BSCL2 BTBD1 BTF3 BTG1 BTG2 BTN3A2 C1R C1S C3 C4B C4BPA C7 CA1 CA11 CA12 CA2 CA3 CA6 CAB39 CABP1 CABYR CACNA1A CADM1 CALB1 CALB2 CALCA CALD1 CALM1 CALM2 CALM3 CALML3 CALML5 CALR CAMK2B CAMK2N1 CAMKK2 CAMP CANX CAP1 CAP2 CAPN3 CASQ1 CASQ2 CAT CATSPERZ CAV1 CAV2 CCL14 CCL17 CCL19 CCL2 CCL20 CCL21 CCL22 CCL3 CCL4 CCL5 CCN1 CCN2 CCNI CCT2 CD164 CD1A CD1E CD36 CD37 CD3D CD44 CD52 CD53 CD59 CD63 CD74 CD79A CD81 CD83 CD8A CD9 CD99 CDH2 CDK2AP1 CDK5R1 CDKN3 CDV3 CEACAM5 CEACAM8 CEBPB CEBPD CEL CELA2A CELA2B CELA3A CELA3B CENPU CETN3 CFB CFD CFH CFHR2 CFL1 CGA CHGA CHGB CHIA CHN1 CHN2 CIDEC CIRBP CKB CKM CKMT2 CLC CLCA1 CLDN18 CLDND1 CLIP1 CLPS CLSTN1 CLTC CLU CMTM6 CNBP CNN1 CNP COA8 COL16A1 COL1A1 COL1A2 COL3A1 COL4A1 COL4A2 COL6A1 COL6A2 COL6A3 COQ8A COX4I1 COX5A COX5B COX6A1 COX6A2 COX6B1 COX6C COX7A1 COX7A2 COX7B COX7C COX8A COXFA4 CPA1 CPA2 CPB1 CPB2 CPE CPM CPS1 CRABP2 CRCT1 CRIP1 CRISP2 CRISP3 CRNN CRP CRYAB CSDE1 CSH1 CSH2 CSRP1 CSRP3 CST1 CST2 CST3 CST4 CST5 CST6 CSTA CSTB CTRB2 CTRC CTRL CTSB CTSE CTSG CTSV CUBN CUL3 CUTA CUZD1 CXCL1 CXCL12 CXCL14 CXCL2 CXCL8 CXCR4 CYB5A CYB5R3 CYCS CYFIP2 CYP11A1 CYP11B1 CYP17A1 CYP1A2 CYP21A2 CYP2A6 CYP2C8 CYP2C9 CYP2E1 CYP3A4 CYP3A5 CYP46A1 CYP4A11 CYTIP DAB2 DBI DBT DCAF6 DCLK1 DCN DCTN1 DCXR DDAH1 DDIT4 DDX17 DDX39A DDX3X DDX5 DEFA1 DEFA4 DEFA5 DEFA6 DEFB1 DEGS1 DES DHCR24 DHRS7 DIO2 DIRAS2 DKK3 DLK1 DMBT1 DMD DNAJB1 DNAJB4 DNAJB6 DNAJC6 DNASE1L3 DNM1 DOCK4 DPT DPYSL2 DSC1 DSC3 DSG3 DSP DST DSTN DUSP1 DUSP6 DYNC1LI2 DYNLL1 DYNLRB1 ECHDC2 ECHS1 ECM1 EDF1 EEF1A2 EEF1D EEF2 EFEMP1 EGF EGR1 EGR4 EIF1 EIF1B EIF3CL EIF3E EIF3L EIF4A2 EIF4G2 EIF5 ELANE ELOB ELOVL5 EMP1 ENAH ENC1 ENG ENO1 ENO2 ENO3 ENPP2 EPAS1 EPB41L1 EPCAM EPHX1 EPPIN ESD ESR1 ETNPPL ETV1 EVI2A EXOSC7 F12 F2 F9 FABP1 FABP3 FABP4 FABP7 FADS1 FAM107A FAM171A1 FASN FBN1 FBXL5 FCER2 FCGBP FCMR FCN1 FCN3 FDPS FDX1 FDXR FEZ1 FEZ2 FGA FGB FGF1 FGG FGL1 FHL1 FHL2 FKBP11 FKBP3 FLG FLNA FLNC FMO2 FMOD FN1 FOS FOSB FSTL1 FXR1 FXYD2 FXYD6 FYCO1 FYN G0S2 G6PC1 GABARAP GABARAPL1 GABARAPL2 GABBR2 GABRB1 GADD45B GAGE10 GAGE12C GALNT11 GAP43 GAPDH GAS1 GAS7 GAST GATM GBP2 GC GCG GDF1 GDI1 GDI2 GFAP GH1 GH2 GHITM GHRHR GJA1 GKN1 GLO1 GLUD1 GLUL GNAL GNAO1 GNAS GNB1 GNG3 GNLY GOLGA2 GOLGA7 GOLM1 GP2 GPD1 GPD1L GPM6A GPM6B GPNMB GPR37 GPR88 GPRC5B GPX3 GPX4 GRIA2 GSG1 GSN GSTA1 GSTM3 GSTP1 GTF2A2 GTF2I GTF3A GYG1 GZMB H2AC18 H2AZ1 H3-3B H3-5 H4C3 HADH HADHB HAL HAMP HAUS2 HBA2 HBB HBD HBG1 HERPUD1 HES1 HIGD1A HINT1 HLA-A HLA-B HLA-C HLA-DMA HLA-DPA1 HLA-DPB1 HLA-DQA1 HLA-DQB1 HLA-DRA HLA-DRB1 HLA-DRB4 HLA-E HLA-F HLA-G HMGB1 HMGB2 HMGCS2 HMGN1 HNRNPA1 HNRNPA2B1 HNRNPA3 HNRNPC HNRNPDL HNRNPH1 HNRNPK HNRNPU HOMER1 HOPX HOXA5 HP HPCA HPD HPX HRG HSD11B1 HSD11B2 HSD17B6 HSD3B2 HSP90AA1 HSP90AB1 HSP90B1 HSPA1A HSPA1B HSPA2 HSPA5 HSPB1 HSPB7 HSPB8 HSPE1 HSPG2 HTATSF1 HTN1 HTN3 HTRA1 IBTK ID1 ID2 ID4 IDH2 IDS IER2 IER3 IFI27 IFI6 IFITM1 IFITM2 IFITM3 IFNG IFRD1 IFT57 IGFBP1 IGFBP2 IGFBP3 IGFBP4 IGFBP5 IGFBP6 IGFBP7 IGSF1 IL1B IL1RN IL2 IL3 IL6ST IL7R INPP5F INS INSIG1 INSR ISCU ISG15 ITGB1 ITIH2 ITIH3 ITIH4 ITM2A ITM2B IVL IZUMO4 JCHAIN JTB JUN JUNB JUND JUP KARS1 KCNAB1 KCNJ16 KCNK3 KCTD12 KIF1A KIF23 KIF5B KIF5C KL KLF2 KLF4 KLF5 KLHL2 KLK1 KLK2 KLK3 KLRK1 KNG1 KPNA3 KPNB1 KRT1 KRT10 KRT13 KRT14 KRT15 KRT16 KRT17 KRT2 KRT4 KRT5 KRT6A KRT6B KTN1 LAMP1 LAMP2 LAMP5 LANCL1 LAPTM4A LAPTM4B LAPTM5 LARP1 LBR LCE2B LCN1 LCN2 LCP1 LDB3 LDHA LDHB LDHC LEF1 LEFTY2 LEP LGALS1 LGALS3 LGALS4 LGALS7 LHB LIPF LMCD1 LMNA LMO4 LPA LPAR1 LPL LPO LPP LRPAP1 LRRFIP1 LTB LTF LUC7L3 LUM LY6D LY75 LYPD3 LYZ MAG MAL MAP1A MAP1B MAP2K3 MAP4 MARCKS MARCKSL1 MAT1A MAT2A MATR3 MB MBNL1 MBP MCAM MCL1 MDH1 MDH2 MEA1 MEF2C MEIS2 MGLL MGP MGST3 MICAL2 MKNK2 MLF1 MLLT11 MMADHC MMD MMP10 MMP11 MMP2 MMP7 MNDA MOBP MORF4L1 MORF4L2 MPC2 MPO MPZ MRPL33 MS4A1 MS4A3 MSMB MSMO1 MSN MT-ND5 MT1E MT1F MT1G MT1H MT1X MT2A MTCH1 MUC1 MUC5AC MUC5B MUC6 MUC7 MXRA7 MYBPC1 MYBPC2 MYBPC3 MYC MYH1 MYH11 MYH2 MYH6 MYH7 MYL1 MYL11 MYL12A MYL12B MYL2 MYL3 MYL4 MYL6 MYL6B MYL7 MYL9 MYLK MYOM1 MYOM2 MYOT MYOZ1 MYOZ2 MYRF NAA50 NACA NAP1L1 NAT8 NCAM1 NCDN NCKAP1 NCOA4 NCOR2 NDFIP1 NDRG1 NDRG2 NDRG4 NDUFA1 NDUFA5 NDUFAB1 NDUFB1 NDUFB2 NDUFB4 NDUFB8 NDUFC1 NDUFS5 NDUFS6 NEB NEBL NEFH NEFL NEFM NELL2 NEUROD1 NFE2L1 NFE2L2 NFKBIA NGRN NIBAN1 NIPSNAP2 NKX3-1 NLRP1 NMRK2 NNAT NNMT NOP53 NPPA NPPB NPTN NPTX1 NPY NR2F2 NR4A2 NRAP NREP NRGN NSF NSG2 NSMF NTRK2 NUCB2 NUCKS1 OAZ1 OAZ3 ODAM ODF1 ODF2 OLA1 OLFM1 OLFM4 OPTN ORM1 ORM2 P4HB PABPC1 PABPC3 PABPN1 PAEP PAH PALLD PAM PAPSS2 PAQR6 PARK7 PAX5 PAX8 PBLD PCDH9 PCK1 PCMT1 PCP4 PCSK1N PDCD4 PDE10A PDE4C PDE4DIP PDGFRA PDIA3 PDK4 PDLIM1 PDLIM3 PDLIM5 PDXK PDZK1IP1 PEA15 PEBP1 PEG10 PENK PERP PFDN5 PFKFB3 PFKM PFN1 PFN2 PGA3 PGAM1 PGAM2 PGC PGK1 PGM1 PGRMC1 PHF7 PHLDA1 PHTF2 PHYH PHYHIP PI3 PIP PIP4K2A PITX1 PJA2 PKIA PKM PKP1 PLA2G1B PLA2G2A PLAU PLCB1 PLD3 PLEKHB1 PLG PLIN1 PLLP PLN PLP1 PLPP3 PMCH PMP2 PMP22 PNLIP PNLIPRP1 PNMA1 PNMA2 PNPLA2 PODXL POMC PON2 POSTN PPA1 PPIB PPL PPP1CC PPP1R1A PPP1R3C PPP1R7 PPP2CB PPP3CA PPP3CB PRB3 PRB4 PRDX1 PRDX2 PRDX4 PRDX6 PREPL PRG2 PRH1 PRKACB PRKAR1A PRKAR2B PRKCA PRKCB PRL PRM1 PRM2 PRND PRNP PRPH PRR4 PRSS1 PRSS16 PRSS3 PRTN3 PRUNE2 PSAP PSD3 PSMB1 PSMC6 PTGDS PTH1R PTN PTP4A1 PTP4A2 PTPRC PTPRZ1 PVALB PYGM QDPR QKI RAB21 RAC1 RAC2 RACK1 RAE1 RAG1 RANBP9 RAP1GAP RAP2A RAPGEF4 RAPGEF5 RARRES2 RBBP7 RBM25 RBM3 RBMS1 RBP1 RBP4 RCAN2 RDH11 RDH16 REEP5 REG1A REG1B REG3A RFTN1 RGCC RGS16 RGS2 RGS4 RGS5 RHCG RHEX RHOA RHOB RHOQ RIMS3 RNASE1 RNASE2 RNASE3 RNF11 ROPN1 RPL11 RPL13 RPL15 RPL18 RPL18A RPL22 RPL27 RPL28 RPL3 RPL30 RPL31 RPL34 RPL35 RPL35A RPL36 RPL36A RPL36AL RPL37 RPL37A RPL3L RPL5 RPL8 RPL9 RPLP2 RPN2 RPS10 RPS14 RPS16 RPS17 RPS18 RPS19 RPS20 RPS21 RPS24 RPS27L RPS29 RPS3 RPS4X RPS4Y1 RPS5 RPS6 RPS7 RPS9 RSRP1 RTL8C RTN1 RTN2 RTN3 RTN4 RTRAF RUBCNL RYR1 RYR2 S100A10 S100A11 S100A12 S100A14 S100A2 S100A4 S100A6 S100A7A S100A8 S100A9 S100B S100P SAA2 SAA4 SAP18 SARAF SAT1 SATB1 SCARB1 SCD SCD5 SCG2 SCG5 SCGB1A1 SCP2 SCRN1 SDCBP SEC31A SEC61B SEC62 SECISBP2L SELENOP SELENOW SEMG1 SEMG2 SERBP1 SERF2 SERINC1 SERP1 SERPINA1 SERPINA3 SERPINA5 SERPINB1 SERPINB3 SERPINB4 SERPINB5 SERPINC1 SERPIND1 SERPINE2 SERPINF1 SERPINF2 SERPING1 SERPINI1 SF3B1 SFN SFPQ SFRP4 SFTPA2 SFTPB SFTPC SGK1 SH3BP5 SHTN1 SKP1 SLC12A1 SLC17A7 SLC18A2 SLC1A2 SLC1A3 SLC25A3 SLC25A4 SLC25A5 SLC25A6 SLC26A4 SLC2A3 SLC31A2 SLC35E1 SLC39A14 SLC39A6 SLC3A1 SLC4A1 SLC4A4 SLC5A3 SLC6A3 SLN SLPI SLURP1 SMCP SMPX SMR3A SMR3B SMTN SNAP25 SNRPN SNX3 SOD1 SORBS1 SORBS2 SORD SOX4 SPA17 SPARC SPARCL1 SPATA6 SPINK1 SPINK2 SPINK5 SPP1 SPRR1A SPRR1B SPRR2D SPRR3 SPTAN1 SPTBN1 SRGN SRP14 SRRM2 SRSF1 SRSF5 SRSF7 SSR4 SST ST6GAL1 STAR STARD7 STATH STMN2 STOM STXBP1 SUCLA2 SUCLG1 SUMO2 SVIL SYNGR2 SYNM SYNPO2L SYS1 SYT1 TAC1 TACC2 TACSTD2 TAGLN TAGLN3 TALDO1 TBL2 TCAF1 TCAP TCEAL2 TCEAL4 TCF4 TCF7 TCF7L2 TCN1 TCP11 TDO2 TENT5A TF TFF1 TFF2 TFF3 TFR2 TFRC TG TGFBI TGM1 TGM3 TGM4 TGOLN2 THBS1 THY1 TIAM1 TIMP3 TJP1 TKT TKTL1 TM4SF1 TMBIM6 TMED2 TMED3 TMED9 TMEM100 TMEM123 TMEM176A TMEM45A TMEM47 TMSB10 TMT1A TNF TNFAIP8 TNFRSF9 TNFSF10 TNNC1 TNNC2 TNNI1 TNNI2 TNNI3 TNNT1 TNNT2 TNNT3 TNP1 TNPO1 TNPO2 TNS1 TOB1 TOMM20 TOMM7 TOMM70 TPD52L1 TPI1 TPM1 TPM2 TPM3 TPO TPT1 TRIB1 TRIM2 TRIM29 TSC22D1 TSHB TSPAN13 TSPAN7 TSPAN8 TSPO TSPY1 TSPYL1 TTC3 TTN TTR TUBA1A TUBA1B TUBA1C TUBA3C TUBA3E TUBA4A TUBB TUBB2A TUBB2B TUBB3 TUBB4B TUBG1 TXN TXNDC5 TXNIP UBA52 UBB UBC UBE2G1 UCHL1 UCP2 UGCG UGP2 UGT1A7 UGT2B11 UGT2B15 UGT2B4 UMOD UQCR10 UQCR11 UQCRB UQCRC1 UQCRC2 UQCRH UQCRQ USO1 USP11 USP13 VAMP2 VCAN VCL VDAC1 VDAC2 VDAC3 VEGFA VIM VSNL1 VTN WASF1 WHR1 WIF1 WNK1 WNT5A WSB1 XCL2 XPO1 XRCC6 YBX2 YBX3 YWHAB YWHAE YWHAH YWHAQ YWHAZ ZBTB18 ZCCHC24 ZDHHC11B ZFAND5 ZFP36 ZFP36L1 ZFP36L2 ZIC1 ZIM2 ZNF106 ZNF160 ZNF331 ZNF611 ZPBP
Column: 1756-0381-5-18-S5.xlsx-Highly_expressed_a-Unnamed_2
Caption: their gene products are required for the maintenance of basal cellular function (see, e.g., [24,2**5**)  Additional file 5Special gene sets of highly and weakly expressed and of housekeeping genes  Click here for file

Genes (1630): ABAT ABCA2 ABCA3 ABCA6 ABCC3 ABCC8 ABCG2 ACADL ACAP1 ACHE ACKR1 ACKR3 ACOT7 ACOX2 ACSBG1 ACSL5 ACSL6 ACSM3 ACTA1 ACTC1 ACTG2 ACTL6B ACTN1 ACTN2 ACTR3B ADA ADAM22 ADAM23 ADAM28 ADAMTS1 ADAMTS5 ADAMTSL3 ADAP1 ADARB2 ADCY1 ADCY2 ADCY6 ADGRB2 ADGRB3 ADGRG6 ADGRL1 ADGRL3 ADGRL4 ADH1B ADH1C ADIPOQ ADORA1 ADRA2A AEBP1 AGMAT AGPAT4 AGR2 AGT AGTR1 AHNAK AHNAK2 AIF1 AIM2 AK5 AKAP6 AKR1B10 AKR1C1 AKR1C3 ALDH1A2 ALDH1A3 ALDH3A1 ALDH8A1 ALDOB ALDOC ALPK3 AMPD1 AMPH ANG ANGPT1 ANGPTL2 ANK1 ANK2 ANO1 ANO3 ANPEP ANXA3 ANXA8L1 AOC3 AOX1 AP1M2 AP3B2 APBA2 APBB1 APC APC2 APLP1 APOBEC2 APOBEC3G APOC1 APOC2 APOE APOL1 AQP1 AQP3 AQP4 AREG ARF6 ARHGAP15 ARHGAP22 ARHGAP25 ARHGAP33 ARHGAP44 ARHGAP45 ARHGAP6 ARHGAP8 ARHGDIG ARHGEF15 ARHGEF4 ARHGEF40 ARHGEF5 ARHGEF9 ARNT2 ARPP21 ASCL1 ASIC1 ASPA ASPHD1 ASPN ASRGL1 ASTN1 ASTN2 ATAT1 ATP13A2 ATP1A2 ATP1A3 ATP1B2 ATP2A2 ATP2A3 ATP2B2 ATP2B3 ATP2C1 ATP6V0A1 ATP6V0E2 ATP6V1G2 ATP8A2 ATRNL1 AZGP1 B3GALT2 B3GAT1 BAALC BACE1 BACH2 BAG2 BAIAP2 BANK1 BATF BBOX1 BBS5 BCAM BCAN BCAS1 BCL11A BCL2A1 BCL3 BDNF BEX1 BHLHE40 BHMT2 BICC1 BIRC3 BLNK BMP2 BMP4 BMP7 BNC2 BRINP2 BRINP3 BSN BSPRY BTBD8 BTK BTN2A2 BTN3A2 BTN3A3 C14orf132 C1S C1orf116 C2orf72 C4B C7 CA10 CA11 CA12 CA14 CA3 CABP1 CACNA1A CACNA1G CACNA1I CACNA2D2 CACNA2D3 CACNB1 CACNB2 CACNB4 CADM3 CALB1 CALB2 CALD1 CALHM2 CALM1 CALML3 CALY CAMK1 CAMK2A CAMK2B CAMK2N1 CAMKV CAMTA1 CAP2 CAPG CAPN3 CAPN6 CARD10 CASP1 CASP4 CASQ1 CASQ2 CAV1 CAVIN2 CAVIN3 CBS CCDC181 CCK CCL14 CCL19 CCL2 CCL21 CCL3 CCL4 CCL5 CCL8 CCN1 CCN2 CCN5 CCNE2 CCR7 CD163 CD19 CD2 CD200 CD22 CD247 CD248 CD27 CD300A CD34 CD36 CD37 CD3D CD3E CD3G CD40 CD44 CD48 CD52 CD6 CD69 CD7 CD79A CD82 CD8A CD93 CDC42 CDC50B CDH1 CDH10 CDH12 CDH18 CDH19 CDH5 CDH8 CDK1 CDK18 CDK5 CDK5R1 CDK5R2 CDKN2D CEACAM1 CEACAM5 CEACAM6 CELF3 CELSR1 CELSR2 CELSR3 CEMIP CEND1 CENPU CEP15 CFB CFD CFH CFHR2 CFI CHD5 CHGA CHGB CHI3L1 CHL1 CHN1 CHN2 CHRM3 CHST1 CIDEB CILP CIT CKM CKMT1B CKMT2 CKS2 CLASP2 CLCA4 CLCN4 CLDN10 CLDN3 CLDN4 CLDN7 CLDND1 CLEC2D CLIC2 CLIC3 CLIC5 CLIP3 CNKSR2 CNN1 CNNM1 CNP CNR1 CNTN2 CNTNAP1 CNTNAP2 COA8 COCH COL11A1 COL14A1 COL15A1 COL1A1 COL1A2 COL21A1 COL3A1 COL4A1 COL4A2 COL4A3 COL4A6 COL5A1 COL5A2 COL6A1 COL6A2 COL6A3 COL9A2 COL9A3 COLEC11 COLGALT2 COPZ2 CORO2B COX6A2 CPA3 CPEB1 CPNE6 CR2 CRABP1 CRABP2 CREB3L1 CRH CRIP1 CRISP3 CRISPLD2 CRMP1 CRYM CSDC2 CSF2RB CSPG5 CSRNP3 CSRP3 CST7 CSTA CTNNA2 CTNND2 CTSK CTSS CUX2 CX3CL1 CX3CR1 CXCL1 CXCL10 CXCL12 CXCL13 CXCL2 CXCL3 CXCL8 CXCR4 CYBA CYFIP2 CYP1A1 CYP1B1 CYP26B1 CYP3A5 CYP46A1 CYP4B1 CYRIA CYTIP DAB2 DBNDD1 DCLK1 DCN DDAH2 DDB2 DDN DDR2 DDX25 DEFA1 DEFB1 DENND2D DES DESI1 DGKA DGKB DIO2 DIRAS2 DIRAS3 DKK3 DLG2 DLGAP2 DLK1 DMBT1 DNAJC12 DNAJC6 DNASE1L3 DNM1 DNM3 DOCK10 DOCK2 DOCK3 DOCK6 DOK5 DPF1 DPP4 DPP6 DPT DPYSL2 DPYSL4 DSC3 DSG2 DSP DST DTNA DUOX1 DUSP2 DUSP26 DUSP4 DUSP5 DYNC1I1 DYRK2 ECHDC3 ECM1 EDEM1 EDIL3 EDNRA EEF1A2 EFHD1 EFNA3 EFNB3 EGF EGFR EGR1 EGR4 EHBP1L1 EHD2 EHD4 EHF EIF4EBP1 ELAPOR1 ELAVL2 ELAVL3 ELAVL4 ELF4 ELN ELOVL2 ELOVL4 EMCN EMILIN1 EMP1 EMP2 EMX2 ENC1 ENO2 ENO3 ENOX1 ENPEP ENPP1 ENTPD3 ENTREP2 EPB41L1 EPB41L3 EPB41L4B EPCAM EPHA2 EPHA4 EPHB3 EPS8L1 EPS8L2 ERAP2 ERBB2 ERBB4 ERC2 ERG ESR1 ESRP1 ESRP2 ESRRG ETNPPL ETV1 ETV5 EVC EVI2A EVI2B EVPL EXPH5 EZH2 EZR F13A1 F2R F2RL1 F5 FA2H FABP3 FABP4 FABP6 FABP7 FADS2 FAIM2 FAM107A FAM131B FAM153A FAM171A1 FAM234B FAM47E FAS FBLN1 FBLN2 FBN1 FBP1 FBXO2 FBXO41 FCGBP FCGR2B FCHO1 FCMR FERMT1 FEZ1 FGF1 FGF12 FGF13 FHL1 FHOD3 FILIP1L FKBP11 FLI1 FLNC FLRT1 FMNL1 FMO2 FMOD FNDC4 FOLH1 FOLR1 FOSB FOXF2 FOXG1 FSCN1 FSD1 FST FSTL1 FUT2 FUT6 FXYD3 FXYD5 FXYD7 FYB1 FZD1 FZD4 FZD6 FZD7 G0S2 GABBR1 GABBR2 GABRA1 GABRA2 GABRA5 GABRB1 GABRB3 GABRD GABRE GABRG2 GAD1 GAD2 GADD45G GAL3ST1 GALNT12 GALNT3 GAP43 GAS1 GAS2 GAS7 GATA3 GATA6 GDF1 GDF15 GEM GFAP GHR GIMAP4 GIMAP5 GIMAP6 GIPC2 GJB1 GJC2 GLRB GLS2 GLT8D2 GMFG GMPR GNAL GNAO1 GNAS GNAZ GNB5 GNG3 GNLY GPC3 GPC4 GPC5 GPD1 GPM6A GPM6B GPR17 GPR171 GPR18 GPR183 GPR37 GPRASP3 GPRC5A GPRC5B GPSM3 GPX2 GPX3 GRB14 GREB1 GREM1 GREM2 GRHL2 GRIA1 GRIA2 GRIA3 GRIK2 GRIK5 GRIN2C GRM1 GRM3 GRM5 GSN GSTA1 GUCY1B1 GULP1 GYG2 GYS1 GZMA GZMB GZMK H2BC5 HADH HAPLN2 HCAR2 HCLS1 HCN2 HELLS HGF HHEX HILPDA HIPK2 HK2 HLA-DPA1 HLA-DQA1 HLA-DQB1 HLA-F HLX HMGCS2 HMOX1 HNMT HOMER2 HOOK2 HOPX HOXA10 HOXA4 HOXA5 HOXA7 HOXA9 HOXB2 HOXB6 HOXB7 HOXC6 HP HPCA HPCAL4 HPGD HSD17B14 HSD17B6 HSPA12A HSPA2 HSPB1 HSPB3 HSPB6 HSPB7 HSPG2 HTR2A ICAM3 IDS IFI30 IFT122 IGF1 IGF2 IGF2BP2 IGFBP2 IGFBP3 IGFBP4 IGFBP5 IGFBP6 IKZF1 IL10RA IL15RA IL16 IL17RB IL1B IL1R2 IL1RAPL1 IL1RN IL27RA IL2RB IL2RG IL32 IL33 IL4R IL7R IMPA2 INA INAVA INHBA INPP5D INPP5F INSM1 IPCEF1 IQGAP2 IQSEC3 IRAG2 IRF4 IRS1 ISG20 ISL1 ISLR ITGA1 ITGA6 ITGAL ITGAM ITGB4 ITGB7 ITGBL1 ITK ITPR1 ITPR3 JAG1 JAKMIP2 JCHAIN JUN KALRN KANK2 KBTBD11 KCNAB1 KCNB1 KCNC1 KCND2 KCND3 KCNH2 KCNJ12 KCNJ15 KCNJ16 KCNJ2 KCNJ4 KCNJ6 KCNJ8 KCNK1 KCNK10 KCNK12 KCNK3 KCNMB1 KCNN2 KCNN3 KCNN4 KDELR3 KIAA0319 KIAA0513 KIAA0930 KIF1A KIF1B KIF21B KIF3A KIF3C KIF5A KIF5C KLF12 KLF4 KLF5 KLK10 KLK11 KLK6 KLRB1 KLRK1 KRT13 KRT14 KRT15 KRT17 KRT23 KRT4 KRT5 KRT6A KRT6B KRT7 KYNU L1CAM LAD1 LAIR1 LAMA2 LAMA3 LAMA4 LAMB1 LAMC1 LAMP1 LAMP5 LARP6 LAT LAT2 LAX1 LCK LCN2 LCP1 LCP2 LDB3 LDLRAD4 LEF1 LGALS7 LGI1 LHPP LHX2 LHX6 LIMD2 LLGL2 LMCD1 LMNB1 LMO3 LMOD1 LMTK1 LOX LOXL1 LPAR1 LPCAT4 LPL LPP LRP1B LRP2 LRP4 LRP5 LRP8 LRRC2 LRRC32 LRRN3 LSAMP LTB LTBP1 LTBP2 LTBP4 LTBR LTF LUM LXN LY6D LY6H LY75 LY9 LYPD1 LYPD3 LYVE1 LYZ MACIR MAG MAGED4B MAGI2 MAL MALL MAOA MAP1A MAP1B MAP2 MAP3K6 MAP3K8 MAP4 MAP4K1 MAP6D1 MAP7 MAPK13 MAPK8IP1 MAPK8IP2 MAPRE2 MAPRE3 MARCHF3 MAST3 MB MBOAT2 MBP MCF2 MCF2L MCTP1 MCUB MDK ME1 MECOM MEF2C MEGF9 MEOX1 MEOX2 METRN MFAP3L MFAP4 MFAP5 MFGE8 MFSD2B MGAT3 MGAT4C MGP MICAL2 MICB MLC1 MLLT11 MLPH MME MMP2 MOBP MOG MPP2 MPPED2 MPZL2 MRC1 MS4A1 MS4A6A MSMB MT1M MTCL1 MTUS2 MUC1 MUC4 MVB12B MXRA5 MYBPC1 MYH11 MYH2 MYH6 MYH7 MYL2 MYL3 MYL4 MYL9 MYO5C MYOC MYOF MYOM1 MYOM2 MYOT MYOZ2 MYRF MYRIP MYT1L NACAD NALF1 NAP1L2 NAP1L3 NAV3 NCALD NCAM1 NCAN NCDN NCF2 NCF4 NCOR2 NCS1 NDNF NDP NDRG2 NDRG4 NEB NEFH NEFL NEFM NELL1 NELL2 NFASC NFKB2 NIBAN1 NID1 NID2 NIPAL3 NKG7 NKX2-2 NLGN1 NLGN4X NLRP1 NMNAT2 NNAT NNMT NOL4 NOTCH2 NOVA1 NPAS3 NPR1 NPR3 NPTX1 NPTX2 NPTXR NPY NPY1R NR2E1 NR2F2 NR4A1 NR4A3 NRCAM NRGN NRIP3 NRP1 NRXN1 NRXN2 NRXN3 NSG1 NSG2 NTM NTRK2 NTRK3 NTSR2 NUDT11 NUSAP1 OBSL1 OGDHL OGN OLFM1 OLFM4 OLFML1 OLFML2A OLIG2 OLR1 OMG OPCML OSR2 OVOL2 P2RX7 P2RY10 P2RY13 P3H2 PADI2 PAIP2B PAK3 PAK5 PAK6 PALLD PALM PALMD PAPSS2 PAQR4 PAQR6 PASK PAX5 PAX6 PC PCDH11Y PCDH8 PCDH9 PCDHA6 PCK1 PCLAF PCLO PCOLCE PCOLCE2 PCP4 PCSK1 PCSK1N PCSK2 PCSK5 PCSK6 PCTP PDE2A PDE3B PDE4DIP PDGFD PDGFRL PDIA2 PDK4 PDLIM3 PDLIM4 PDLIM5 PDLIM7 PDPN PDZK1IP1 PEG10 PENK PERP PGAM2 PGAP4 PGBD5 PGC PHACTR1 PHLDA2 PHLPP1 PHYHIP PI3 PIEZO2 PIP PITPNM1 PITX1 PKNOX2 PKP1 PKP2 PKP3 PLA2G2A PLA2G4C PLA2G7 PLAAT1 PLAC8 PLAU PLBD1 PLCB4 PLCL1 PLEK PLEKHB1 PLEKHG3 PLGRKT PLIN1 PLLP PLN PLP1 PLPP2 PLS1 PLVAP PLXNB1 PLXNB3 PMAIP1 PMP2 PNMA2 PNMA8A PODXL2 POPDC3 POSTN POU2AF1 POU3F2 PPARG PPARGC1A PPFIA2 PPFIA3 PPFIA4 PPFIBP2 PPIC PPL PPP1R16B PPP1R1A PPP2R1B PPP2R2B PRB3 PRC1 PRELP PRF1 PRH1 PRKAR1B PRKCB PRKCQ PRKCZ PROM1 PRR15L PRR5L PRRG1 PRRG4 PRSS3 PRSS8 PRUNE2 PSD3 PSD4 PSIP1 PSRC1 PTGDS PTGER2 PTGER3 PTGS2 PTK2B PTK6 PTK7 PTPN3 PTPN7 PTPRC PTPRCAP PTPRD PTPRN PTPRN2 PTPRO PTPRZ1 PTTG1 PVALB PXDN PYGL PYGM QDPR QKI QPRT RAB20 RAB25 RAB26 RAB27A RAB33A RAB3A RAB4B RAB6B RAC2 RAI14 RAI2 RALGPS2 RALYL RAMP3 RAP1GAP RAP1GAP2 RAP1GDS1 RAPGEF4 RAPGEF5 RAPGEFL1 RARRES1 RARRES2 RASL10A RASL11B RBFOX1 RBM47 RBP4 RBPMS RGS11 RGS16 RGS20 RGS4 RGS7 RHBDF1 RHCG RHOD RHOH RIMBP2 RIMS2 RIMS3 RIN3 RIPK4 RIPOR2 RIT2 RNASE4 RND2 RNF128 RNFT2 RPH3A RPS20 RRAD RRAS RRBP1 RRM2 RTN1 RTN2 RTN3 RUFY3 RUNDC3A RUNDC3B RUNX1 RUNX3 RYR1 RYR2 RYR3 S100A1 S100A12 S100A14 S100A2 S100A8 S100A9 S100B S100P SALL1 SALL2 SAMSN1 SATB2 SCAMP5 SCD SCG2 SCG3 SCG5 SCGB2A1 SCN1A SCN1B SCN2A SCN2B SCN3A SCN3B SCNN1A SCRG1 SDC1 SDC2 SEC14L5 SEC61A2 SECTM1 SEL1L3 SELE SELL SEMA6A SERPINA1 SERPINA3 SERPINA5 SERPINB2 SERPINB3 SERPINB5 SERPINE1 SERPINH1 SERPINI1 SEZ6L SEZ6L2 SFN SFRP1 SFRP4 SGCG SH2D1A SH3GL2 SH3GL3 SH3TC1 SHANK2 SHC3 SHISAL1 SHMT1 SHTN1 SIL1 SIRPA SLA SLAMF1 SLAMF7 SLC12A5 SLC14A1 SLC15A2 SLC16A10 SLC17A6 SLC17A7 SLC18A2 SLC19A2 SLC1A1 SLC1A2 SLC1A3 SLC22A17 SLC22A3 SLC27A5 SLC29A1 SLC2A10 SLC2A5 SLC2A6 SLC35F2 SLC35G2 SLC44A1 SLC44A4 SLC47A1 SLC48A1 SLC4A3 SLC4A4 SLC4A8 SLC6A1 SLC6A15 SLC7A10 SLC7A11 SLC7A8 SLC8A2 SLCO1A2 SLCO1C1 SLCO2A1 SLCO3A1 SLIT1 SLIT3 SLITRK3 SLITRK5 SLN SLPI SMCO4 SMPD3 SMPX SMTN SNAI2 SNAP25 SNAP91 SNCA SNCAIP SNCB SNCG SNN SNTA1 SOD2 SOD3 SOSTDC1 SOX10 SOX17 SOX2 SOX4 SP140 SPA17 SPATA2 SPINK1 SPINT1 SPOCK1 SPOCK3 SPON1 SPON2 SPP1 SPRR1A SPRR1B SPRR2D SPRR3 SPRY1 SPTB SPTBN1 SPTBN2 SPTBN4 SRGAP2 SRGAP3 SST SSX2IP ST14 ST18 ST6GALNAC2 ST6GALNAC5 STAG3 STAP2 STAR STAT4 STAT5A STAT6 STATH STC1 STEAP1 STK10 STK17B STMN2 STMN4 STON1 STUM STX1A STXBP1 STXBP6 SULF1 SULT4A1 SV2A SV2B SV2C SVEP1 SVIL SYK SYN1 SYN2 SYNDIG1 SYNGR1 SYNGR3 SYNJ2 SYNPO2L SYP SYS1 SYT1 SYT11 SYT17 SYT2 SYT5 TAC1 TACSTD2 TAGLN TAGLN3 TBC1D12 TBC1D2B TBC1D30 TBX2 TBX3 TCAP TCEAL2 TCF21 TCF3 TCF7L1 TCIM TCIRG1 TCN1 TEAD3 TECPR2 TEK TENM1 TENM4 TENT5C TESC TF TFAP2A TFAP2C TFF1 TFF3 TFPI TFPI2 TGFB1I1 TGM1 TGM2 THAP10 THBD THBS1 THRA THSD7A THY1 TIAM1 TIMP2 TIMP3 TIMP4 TMCC1 TMCC2 TMED3 TMEM100 TMEM106C TMEM131L TMEM132A TMEM144 TMEM151B TMEM176A TMEM255A TMEM35A TMEM45A TMEM59L TMOD1 TNC TNFAIP3 TNFAIP6 TNFAIP8 TNFRSF25 TNIK TNNC1 TNNC2 TNNI1 TNNT1 TNNT3 TNXB TOM1L1 TOP2A TOX TOX3 TP53 TP53I3 TP63 TPD52L1 TPM1 TPM2 TPM3 TPPP TPSAB1 TPSB2 TRA2B TRAF3IP3 TRAM2 TREM2 TRIM14 TRIM2 TRIM29 TRIM36 TRIM9 TRO TRPM3 TSKU TSPAN1 TSPAN12 TSPAN4 TSPAN6 TSPAN8 TTC9 TTLL7 TTN TTYH1 TUBA1A TUBB2A TUBB2B TUBB6 TWIST1 TYMS TYRO3 TYRP1 UCHL1 UCP2 UGDH UGT1A7 UGT8 ULK2 UNC13A USH1C USP2 VAMP1 VAV1 VCAM1 VDR VEGFA VEGFD VSNL1 WASF1 WEE1 WHRN WIF1 WIPF1 WNT5A WSCD1 WT1 XCL2 YAP1 ZAP70 ZBED2 ZC3H12A ZFP36 ZFPM2 ZIC1 ZIM2 ZNF185 ZNF365 ZNF536 ZNF750 ZNF804A
Column: 1756-0381-5-18-S5.xlsx-Highly_expressed_b-Unnamed_2

Genes (298): ABL2 ABO ADAM7 ADAMTS12 ADAMTS20 ADCY1 ADRA1A ADRB3 AGFG2 AGRP AGTR2 ALX4 ANAPC13 ANP32D ARHGAP6 ASB4 ASCL2 ASIP AVPR1A B3GALT1 B3GALT5 BCO1 BHLHE40 BMP8B BRF1 BRS3 C22orf31 C5AR2 CACNA1G CALCR CAPN10 CBLB CC2D1A CCDC134 CCDC40 CCDC85B CCNF CD300C CD84 CDKN2B CFAP44 CFLAR CHRNA4 CHRNB4 CIBAR1 CIITA COL19A1 COL4A6 COL8A1 CPLANE2 CRYBA1 CRYGA CSAG3 DBT DCAF1 DGKQ DIAPH3 DOT1L DYRK1A E2F2 EDDM3B EIF3F ENPP1 EPHA3 EPO ESR2 ETV3 FAM149B1 FASN FBXL8 FGF5 FN1 FN3K FOXB1 FOXC2 FOXD3 FOXE3 GAD2 GALK1 GALNT8 GALR2 GCM1 GCM2 GFI1B GLRA1 GNAT3 GNRH2 GPATCH2L GPR107 GPR173 GPR176 GPR39 GPR68 GRIK3 GRIN2D GRIP1 GRM8 GSC2 GTPBP10 GUCA1B GUCY2F H1-1 H1-4 H1-5 H3C1 H4C1 H4C7 HCN4 HES2 HFE HOXD12 HOXD13 HOXD3 HRH4 HTR7 IDS IFIH1 IFNA1 IFNA2 IFNA5 IFNA8 IL11 IL12B IL9R INHBA INSL4 IQCH IRF4 ITGB1 KCNH4 KCNK13 KCNQ2 KIR2DL5B KITLG KLF9 KLHL1 KRT37 KRTAP9-9 L3MBTL1 LAMA4 LFNG LILRA1 LILRA5 LIM2 LIMK1 LY6G6D LZTS1 MAGEA8 MAU2 MED31 MGAT5 MIP MLLT1 MLNR MMP24 MPIG6B MPL MRM1 MS4A2 MSR1 MTMR7 MTMR8 MTSS1 MYCBP MYEF2 MYH15 MYRF NCOR2 NCR2 NEU2 NEUROD4 NEUROG3 NFKB2 NHLH2 NMBR NOVA2 NOX3 NPAP1 NPAS1 NPHP4 NPVF NR2E3 NRG1 NTN1 NTN3 NUP50 OGG1 OPRD1 OPRM1 OR10C1 OR10H2 OR11A1 OR1A2 OR1D2 OR1D5 OR2B2 OR2F2 OR2J2 OR2J3 OR2S2 OR2W1 OR3A2 OR5I1 OR7A17 OR7E24 P2RX2 P2RX6 PACC1 PATZ1 PAX3 PAX4 PCDH7 PCDHA6 PDCD1 PDE11A PDE6H PITX3 PLEKHH3 PML POLRMT PPP2CB PRDM2 PRLH PSG6 PSPN PTGIS PTH PTPN22 PURG RAB40AL RAD51B RASGRF1 RBM34 RHOBTB3 RIMS2 ROS1 RPL31 RUNX1 RXFP3 RXRB SCGB1D1 SCTR SEC14L3 SEMA7A SENP5 SERPINA2 SHH SKIL SLC19A1 SLC1A7 SLC45A2 SLC5A4 SLC6A2 SLC7A4 SOX21 SP2 SPAG11B ST3GAL4 ST8SIA2 TACR1 TACR3 TACSTD2 TAP2 TAS2R13 TAS2R3 TAS2R8 TAS2R9 TBX1 TBX10 TBX6 TDRKH TIAL1 TLL2 TNFSF18 TNK2 TP63 TP73 TRAF3IP2 TREX2 TRIM31 TRPA1 TTC22 UNC93A UPK2 VGLL1 VIPR2 WDR59 WNT16 WNT7B WNT8B XCR1 ZKSCAN8 ZNF117 ZNF154 ZNF208 ZNF460 ZNF549 ZNF614
Column: 1756-0381-5-18-S5.xlsx-Inactive_c-Unnamed_2

Genes (528): AANAT ABCA4 ACSM1 ACTL8 ADAM22 ADAM30 ADCY6 ADM2 ADRA1A ADRA1B ADRA1D AFF2 AGRN AGTR2 AJAP1 AKAP9 ALK ALPI ALPP ALX1 ALX3 ANAPC13 ANTXR1 AP4E1 APAF1 APOL5 AQP6 ARHGEF38 ARMC9 ARRB1 ARSB ASCL2 ASCL3 ASIP ATF6B ATP9B ATXN3L AVPR1A AVPR1B B3GALT1 B3GALT5 BFSP2 BLZF1 BMP15 BMP3 BMP8B BMPR1B BTN1A1 BTNL2 BTRC BUB1 C6orf15 CA5B CABP5 CACNA1E CACNA1F CACNG4 CALML3 CAPN10 CASP10 CASP2 CBLB CBLC CBX2 CCDC33 CCDC40 CCN4 CCN6 CD84 CDC25C CDH6 CDKL2 CDKL5 CDKN2A CDX4 CELSR1 CFAP43 CFAP44 CFLAR CHAT CHD7 CHRD CHRM2 CHRM4 CHRNA4 CHRNB4 CIBAR1 CIITA CLDN6 CMA1 CNR1 COLEC10 CRISP1 CRX CRYBA1 CRYBA4 CRYBB3 CRYGA CSAG3 CSF2RA CSN3 CXorf38 CYP7B1 DBT DCC DEFB126 DENND1A DIAPH3 DIPK2B DKK4 DLGAP2 DLX6 DMC1 DMP1 DNAH2 DNAJC16 DR1 DRD3 DRD4 DUSP21 DYRK1A EDA EDDM3A EDDM3B EFHC2 EFNA2 EGFR ENPP1 ENTPD2 ENTPD7 EPB41L4A EPHA3 EPYC F12 F2RL2 FAM120A FAM76A FAM90A1 FBXL18 FBXW10B FGF16 FGF8 FGFR2 FN1 FN3K FOXB1 FOXN1 FOXP3 FRMD1 FSCN2 FSHR GABRQ GABRR1 GAD2 GAGE1 GATA1 GCM1 GCM2 GDNF GFM1 GFRA4 GHSR GJA5 GJA8 GJB3 GJB4 GLE1 GLP2R GLRA1 GM2A GNAT1 GNAT2 GNAT3 GNRHR GOLGA6C GOLIM4 GP5 GPD2 GPR173 GPR176 GPR3 GPR32 GPR39 GPR4 GPR50 GPR52 GRIA4 GRIK2 GRIN2B GRIN2D GRIP1 GRK2 GRM1 GRM8 GSC2 GTPBP10 GUCA2B GUCY2C GUCY2D GUCY2F H1-5 H2BC13 H2BC17 H3C12 H4C2 H4C7 H6PD HAVCR1 HCN4 HCRTR1 HCRTR2 HLCS HNF4G HOXB8 HOXD12 HOXD13 HOXD3 HRH4 HS3ST3B1 HTR1B HTR1D HTR3A HTR7 IDS IDUA IFIH1 IFNA1 IFNA21 IFNA4 IFNA5 IFNB1 IFT54 IL12A IL12B IL17A IL18BP IL25 IL5RA IL9R IMPG2 INSL4 INSL5 INSL6 INSRR IQCH IRF4 ITGA2B ITGB1 ITGB3 ITGB6 ITSN1 KCNA2 KCNC3 KCND3 KCNG1 KCNG2 KCNH6 KCNJ13 KCNQ1 KCNV2 KHDC1 KIR2DL5B KITLG KLF9 KNL1 KRT36 KRT37 KRTAP1-1 KRTAP2-4 KRTAP4-7 KYNU LALBA LAMA4 LFNG LHX5 LIM2 LOX LRIT1 LRRC3 LRTM1 LUZP4 LZTS1 MAGEA10 MAGEA8 MAGEB3 MAPK11 MASP1 MASP2 MCHR1 MEP1A MGAT3 MGAT5 MKRN3 MLLT1 MLNR MMP13 MMP20 MOS MPIG6B MPL MR1 MS4A12 MS4A2 MTA2 MTMR1 MTMR10 MTMR8 MTNR1A MTRF1L MTSS1 MUSK MYB MYBPH MYO3A NCR1 NCR2 NCR3 NECTIN1 NEU3 NKX3-1 NLRP3 NMBR NOS1 NOVA2 NOX1 NOX3 NPAS3 NPHP4 NPR3 NR1I2 NR6A1 NRG1 NRP2 NSUN7 NTNG1 OBP2A OGG1 OPRM1 OR10C1 OR10H2 OR10H3 OR11A1 OR12D3 OR1A1 OR1A2 OR1G1 OR2B2 OR2C1 OR2F2 OR2H1 OR2J2 OR2J3 OR2S2 OR2W1 OR3A1 OR4D1 OR51E2 OR7A17 OR7C2 OR7E24 ORC1 OSBPL7 OTUD7B P2RX2 P2RX6 PACC1 PASK PAX3 PAX4 PAX7 PCDHA2 PCDHA6 PCDHB1 PCDHB11 PCDHGA11 PCNX2 PDC PDE6C PDE6H PDGFB PFKL PHEX PITPNM3 PKLR PLK4 PML PPARGC1B PPEF2 PPIL2 PPIL6 PPP4R4 PRDM16 PRDM8 PRDM9 PRIM2 PRLR PSG1 PSG3 PSG5 PSG9 PTCH1 PTCH2 PTGIS PTH PTPN14 PURG QSER1 RAD51B RADX RARB RAVER2 RBM27 RCAN1 RCVRN RECQL5 RFX1 RHOBTB3 RIF1 RNF8 RPE65 RPS6KA6 RRH RUNX1 RUNX2 RXFP3 S100A5 S100G S1PR2 SAGE1 SARDH SCGB1D1 SCT SEMA7A SEMG1 SEMG2 SENP5 SERPINA2 SIGLEC5 SIGLEC7 SIGLEC9 SIRT4 SKP2 SLC18A1 SLC45A2 SLC49A3 SLC5A4 SLC5A7 SLC66A3 SLC6A5 SLC7A4 SLC7A8 SLC9A3 SLCO5A1 SNTB1 SOX1 SOX14 SOX21 SP2 SPAG11B SPART SPIN2A SPINT3 SPMAP2 SRY SSX4 ST3GAL4 ST8SIA2 STS SYDE1 TAAR2 TAAR5 TACR1 TACR3 TACSTD2 TAS2R13 TAS2R3 TAS2R7 TAS2R8 TBL2 TBX1 TBX10 TBX4 TDRKH TEC TEDC2 TEF TEN1 TEX12 TFAP2A TGFA TIAL1 TLL1 TLL2 TLX1 TMX4 TNFSF18 TP73 TPSG1 TREH TREX2 TRPC5 TTC39A TTLL5 TUB TUBB1 TUT1 UCP1 ULK4 UMPS USH2A USP29 VENTX VGLL1 VPS50 VWA7 WDR59 WNT1 WNT16 ZCCHC14 ZKSCAN8 ZNF117 ZNF154 ZNF215 ZNF407 ZNF80 ZSCAN12 ZSWIM8 ZXDB
Column: 1756-0381-5-18-S5.xlsx-Inactive_d-Unnamed_2

Paper: PMC3599960 (part 1 of 3)
